Paper: PMC12229322
Source: Rummagene, which extracts columns of genes from supplementary tables. Genes are given as human symbols even where the study used another organism, and not in the table's order.

Column: 41598_2025_Article_8272.nxml-Table_2-Gene
Genes (27): CNGB1, ABCA4, BBS12, USH2A, MFSD8, ALMS1, COL18A1, LCA5, RP1L1, PDE6B, RPE65, RDH12, PCARE, KCNJ13, PDE6G, RLBP1, PROM1, CDHR1, FAM161A, PDE6A, RP1, RP2, CERKL, MERTK, CRB1, ARMC9, EYS

Column: 41598_2025_Article_8272.nxml-Table_3-Gene
Genes (21): ABCA4, CRB1, ASPH, CSPP1, RAX2, SEMA4A, GRIP1, BBS9, SCAPER, PANK2, MKKS, CERKL, RDH12, TULP1, USH2A, RP1, MERTK, DCT, AIPL1, BBS2, ARHGEF18
